Gene lists read by software from the paper's tables and supplementary files (Rummagene). Names were converted to human gene symbols, whatever the organism studied; row order is not kept.

Genes (5): ARMS2, C2, C3, CFB, CFH
Column: mv-v20-105.pdf-6-Unnamed_0

Paper: PMC3891434
